Paper: PMC6962132
Source: Rummagene, which extracts columns of genes from supplementary tables. Genes are given as human symbols even where the study used another organism, and not in the table's order.

Column: DataSheet_1.xlsx-S4-human_gene_name
Caption: and M12, 377 genes are significantly associated with fasting glucose and their MEs simultaneously (**Supplementary Data S8**)  Other fasting glucose-associated modules’ GXP & GXM relationships  Click here for additional data file
Genes (59): ABCC3 ACOT11 AEN ALG9 ANKRD33B AOX1 ARSB ATIC BHMT2 BTG3 CA3 CD207 CES1 CLDN2 CLN6 CNNM2 CREG1 CTSA CTSB CYP26A1 CYP2B6 CYP46A1 DBNDD2 DHRS7 DHRS7B DOP1B DPP7 E2F1 EXOC4 GYPC HLA-A IGSF8 ITGB5 LMNA MLST8 MMGT1 NUDT9 PITRM1 RMND5B RUSC1 SDSL SERPINA12 SERPINA6 SLC22A15 SMYD3 ST6GAL1 STOM SUCLG2 SWAP70 TFF3 TGM2 TMEM176A TMEM176B TNFRSF1A TPM2 TPP1 TRAP1 UNC93A ZNF124

Column: DataSheet_1.xlsx-S7-human_gene_name
Genes (436): ABAT ABCD2 ABHD6 ABI3 ABL2 ACAA1 ACADSB ACOT1 ACOX1 ACSF3 ACYP2 ADARB1 ADCK2 ADH4 ADRA2B AFG3L2 AFMID AGO1 AHCY ALAS2 ALCAM ALDH1A1 ALDH3A2 ALDH5A1 AMDHD1 AMMECR1L ANGPTL2 ANKRA2 ANXA2 ANXA5 ANXA7 APIP APMAP APOM APP ARG1 ARHGEF37 ARID2 ARID4A ARSA ASPDH ASS1 ATP11A ATP9A ATRN ATRNL1 ATXN7 AVPR1A BAAT BDH1 BMF BNIP2 BRWD1 BSCL2 BTBD7 C11orf86 C2orf72 C6 C8B C9 CA2 CADM4 CADPS2 CAMK1D CAPRIN1 CASP6 CCDC80 CCND1 CCNF CD36 CD59 CD63 CDKN1C CECR2 CELA1 CELF1 CENPB CES3 CFAP410 CHCHD6 CHD2 CHD6 CHD7 CIAPIN1 CIDEC CLMB CLSTN3 COBL COL14A1 COL1A2 COL3A1 COMTD1 CPEB4 CPNE8 CPQ CPS1 CREBBP CSAD CSTB CTH CWC27 CXCL12 CYP2C19 CYP2D6 CYP3A4 CYP4A11 CYP7B1 DBT DDAH1 DDX28 DDX46 DEFB1 DENND2D DENND5B DET1 DHTKD1 DLC1 DMGDH DNAAF9 DNASE1L1 DOCK5 DOCK8 DPY19L1 DPYD DSG2 DTWD1 DYRK2 EGFR EIF3F ELOVL3 ELOVL5 ENHO ENPP3 ENTPD2 ENTPD5 ENTPD8 EP300 EP400 EPRS1 ERBB3 ERMP1 ERN1 ERRFI1 ESR1 ETNK2 ETNPPL EXOSC7 EXPH5 F11 FADS2 FAM131C FAM167B FBXO38 FERMT2 FEZ2 FGF21 FGFR1 FITM2 FLOT2 FOXJ3 FOXN3 FOXP1 FRMD6 FRS2 G0S2 GABPB2 GADD45G GAL3ST1 GALK2 GAS6 GDF15 GLS2 GMNN GNL2 GNMT GOT1 GPX4 GSTA1 GSTM1 GSTP1 GYG1 HAL HAUS8 HBS1L HECTD1 HELZ HES1 HGD HIPK3 HLA-A HMBOX1 HMGCL HPD HSD17B13 HSD3B1 HYCC1 ICE1 IDH2 IDO2 IGFBP2 IL16 IL1RN IMPA2 INO80D INPP4A IPMK IRF2 JADE1 JOSD2 KDM5A KHNYN KIAA0930 KIF13B KIF21A KLB KLF12 KLF9 KLHL2 KLHL24 KLHL3 KMO KMT2A KMT2C KRT23 L3HYPDH LAP3 LAPTM4B LGALS1 LRRC20 LRRC28 LRTM1 LSM4 LY6D MAFB MAP3K5 MAP3K7 MARF1 MCC MDP1 MED13L MINPP1 MIPEP MKRN2OS MOCS2 MOGAT1 MRPL35 MRPS9 MSRB2 MYLK MYO1B MYO1D N4BP2 NAGK NBR1 NCOA2 NDRG2 NDST1 NEB NFIX NNMT NQO1 NR5A2 NRBP2 NSD1 NSMAF NSUN2 NT5E NUPR1 OAS1 OCLN OSBPL3 PAICS PAQR7 PCGF1 PCGF3 PCSK6 PDZRN3 PEF1 PER1 PEX11A PFDN4 PHLPP1 PHOSPHO1 PIAS1 PIPOX PJA1 PKNOX1 PLA2G12A PLA2G6 PLEKHA1 PLIN4 PNLDC1 PPA1 PPARG PPIF PPIG PPTC7 PRDX3 PRKD3 PRPF40A PSD3 PSD4 PXMP2 PYROXD2 QSOX2 RAB34 RABGAP1L RALGAPA2 RASGRP2 RBM15 RBM39 RCAN2 RCOR1 RIC1 RICTOR RIN2 RMDN3 RND1 RNF111 RNF145 RNF149 RNF4 RORA RPA3 RPH3AL RSF1 S100A11 S100A6 S100PBP S1PR2 SAT1 SCAMP1 SCAMP5 SCNN1A SDC1 SDC2 SDC4 SDE2 SELENBP1 SEMA5B SERINC2 SERPINA1 SESN3 SETD3 SFMBT1 SGK1 SH3BGRL2 SIAE SIRAL1 SIRT5 SLC10A5 SLC16A10 SLC16A7 SLC22A7 SLC25A25 SLC25A26 SLC25A51 SLC29A1 SLC38A4 SLC39A4 SLC44A3 SLC5A6 SLC6A6 SLCO1A2 SLCO2A1 SMOX SMURF2 SNX29 SNX8 SORBS2 SOX6 SPAG4 SPARC SPEN SPSB4 SRD5A1 SRXN1 SSH2 SUGCT SULT1C2 SYCE2 SYTL4 TAT TBC1D20 TCEAL8 TCF20 TCP11L2 TET3 TFDP2 TGFBI TGFBR2 TGFBR3 TJP1 TK1 TM7SF3 TMEM184A TMEM184B TMEM41A TNFSF12-TNFSF13 TNPO3 TNRC6A TNRC6B TOX TRIM56 TSEN2 TSHZ2 TTC23 TTC39B TTC39C TUSC3 TUT7 UBE2Q1 UBE4A UFSP1 UGDH UNC119 USP6NL UTRN VCPKMT VEGFC VNN1 WDR26 WDR73 WFDC2 WSB1 WWC2 WWTR1 XRN1 YIPF6 YWHAE ZBED6 ZBTB48 ZEB1 ZHX3 ZNF23 ZNF236

Column: DataSheet_1.xlsx-S8-Human_gene_name
Genes (344): AACS AARS2 AASS AATF ACACB ACAT2 ACER2 ACLY ACO1 ACP6 ACSS2 ACTN1 ACTR10 ADK ADNP2 ADRA1B AHCYL2 AKR1C1 ALDH1B1 ALDH1L1 ALDOC AMPD2 AMY1A ANAPC2 ANGPTL3 ANGPTL4 AP3M1 APOOL AQP8 ARHGEF1 ARHGEF16 ARPC5L ASB8 ASIC5 ASPG ATG16L2 ATG2A ATG3 ATP5PF ATP6V0A1 ATP6V1C1 ATP7B ATXN7L1 BBOX1 BLTP3A BUD31 C11orf24 C18orf32 C2CD5 CABIN1 CAPZA2 CCDC6 CCNH CD302 CD47 CDADC1 CEP63 CEPT1 CES2 CFDP1 COG1 COL5A3 COPB1 COPS3 CORO7 CPN1 CRIPT CRLS1 CRP CS CUTC CYB5B CYB5R3 CYB5R4 CYP2C19 CYP3A4 CYP51A1 DCAF13 DENND4B DHCR7 DHX40 DNAJC15 DNMT1 DPAGT1 DRG1 DVL2 EBAG9 EBP ECE1 EEPD1 EI24 EIF2AK3 EIF2AK4 EIF2S1 EIF3E ELOVL1 ELOVL6 EMC7 EMCN ENDOG EPHX2 EPS15L1 ERLEC1 ETFA EXOSC9 FABP7 FADS1 FAS FASN FBXW2 FCF1 FDFT1 FDPS FGF1 FGFR3 FHIP1B FNIP2 FOXJ2 FRMD8 FZD8 GBP6 GCAT GCKR GEMIN2 GFRA1 GGCX GGH GLB1 GLRX3 GLT1D1 GLYAT GNAI3 GPAM GPI GRAMD1A GRPEL2 GSTM1 GSTM4 GTF2H1 HACD1 HACL1 HAUS7 HCN3 HLCS HMGCR HMGCS1 IDI1 IGF2R IL6R INSIG1 IRF2BPL ITFG1 ITPRIPL1 KCMF1 KIAA0319 KIZ KLF15 KLHL25 LAPTM4A LDLR LHX6 LMF1 LSR LSS LYRM1 MAP1S MAP3K4 MCU ME1 MED21 MED6 MID1IP1 MIX23 MMAB MRPL32 MRPS18C MRPS33 MSMO1 MST1 MTCH2 MTRF1 MTX2 MVD MVK NAA40 NACA NANS NAT1 NAV2 NCK1 NDUFV2 NECAP1 NFKBIA NIBAN2 NMI NOTCH2 NR1I2 NRBF2 NSDHL NUDT19 NUDT2 OSBP OSBPL9 PAIP1 PAIP2 PARP9 PCK1 PCNA PCYT2 PDZK1IP1 PEX2 PGD PHF10 PHTF1 PHYH PIGU PIK3R4 PIM3 PKLR PLCB3 PLEC PLIN3 PLK2 PLXNB1 PMM2 PMVK PNO1 POLR2K POLR2M PPIL3 PPOX PPP2R1A PRPF19 PRPF8 PRSS8 PSMA3 PSMA5 PSMA6 PSMC6 PSMD12 PSTPIP2 PTBP1 PTPN23 PXDC1 RAB9A RABGGTA RARS1 RDH11 RER1 RFC3 RPAP1 RPL30 RXYLT1 SC5D SCARB2 SDS SEMA4A SF3B3 SF3B6 SHF SIGIRR SLC17A1 SLC17A4 SLC20A1 SLC22A5 SLC23A1 SLC25A1 SLC26A6 SLC46A1 SLC9A8 SMU1 SNAPC5 SNRNP27 SNX5 SQLE SREBF2 SSBP1 ST3GAL5 ST7L STARD5 STRAP STRIP1 STX4 SUCLA2 SUGT1 TAF13 TAF9 TCTN1 TDO2 TDP1 TECR TEP1 TEX30 TFAM TFPI2 THEM4 THOC7 TINF2 TKFC TKT TLCD1 TM7SF2 TMCO6 TMEM126A TMEM131 TMEM185B TMEM97 TNIP2 TOM1L2 TOMM20 TOMM34 TPRKB TRAPPC2 TRIB1 TRIM11 TRIM37 TRIM7 TRMT5 TSC1 TSLIG1 TTLL12 TXNRD3 UBA1 UBAP2L UBE2H UFSP2 UGT2A3 UGT2B10 UGT3A1 UNK USP5 VAC14 VDAC3 VPS11 VWCE XAB2 ZBTB4 ZDHHC6 ZER1 ZFYVE26 ZMAT2 ZNF446 ZNF579 ZNG1A
